Paper: PMC11157513
Gene lists read by software from the paper's tables and supplementary files (Rummagene). Names were converted to human gene symbols, whatever the organism studied; row order is not kept.

Column: gg3c00061_si_001.pdf-229-O7
Genes (10): F9 PSMD1 F8 F7 F2 F12 F11 F10 F3 F5

Column: gg3c00061_si_001.pdf-229-O61
Genes (10): F10 F12 F3 F2 F9 KRT1 F11 F7 ATP5PF PSMD1

Column: gg3c00061_si_001.pdf-240-N6
Genes (5): C6 NUCLEOLIN C12orf57 CKLF POLR3H
